Source: Rummagene, which extracts columns of genes from supplementary tables. Genes are given as human symbols even where the study used another organism, and not in the table's order.

Genes (202): GJB2, AFAP1, SHH, FAM181B, SPDEF, PKD1, CBLC, SFN, HRH2, CTSE, LRRC66, MTMR3, B3GNT3, LIFR, PITX1, PPL, EPS8L1, CAPN5, ADCY5, PSCA, HMGA2, KCNA5, MUC5AC, FOXA1, KCNE3, SNRK, FGFBP1, CDH3, CENPF, SACK1E, FMN1, PRKAR2B, DUOX2, IGSF10, MUC5B, HOXB6, CDH11, HRH1, LAMC2, SOX11, B4GALNT3, PPP1R1A, LYVE1, MLPH, SPIRE2, LEMD1, ANGPTL1, RNF39, ADGRF1, AMIGO1, GALNT5, CHURC1-FNTB, ZKSCAN2, ZBTB16, ESM1, LRFN1, NOD2, FOXL1, FLI1, KRT7, NTSR1, FUT2, FAM110D, SCN4A, BAIAP2L1, PTK6, STYK1, BATF2, MUC1, KDSR, CDHR5, LMO7, NKAIN4, ADIPOQ, RUNX2, HIRIP3, MSX2, TRIM29, CSF1, PADI1, PIGX, HS3ST1, NHS, ATP10B, CRYBG2, AQP5, BCAN, GPX3, COX6B2, RPTOR, NCALD, MYEOV, SFRP1, CCL14, SELP, GJB4, IQANK1, ERN2, TNS4, DST, RFLNA, KCNMB3, DAZAP2, PLIN4, SETD2, CYP2S1, S100P, MUCL3, FERMT1, SIM2, NFE2L3, GALNT8, EPS8L2, SALL4, SMC1A, BCAS1, ITIH5, PAGR1, LIPH, SERPINF2, GSE1, ARHGEF16, MUC16, ONECUT3, EDNRB, MYCT1, SAPCD2, SEMA6A, LAMB3, GRIN2D, NDEL1, FOSB, CFAP44, CBFA2T3, CELSR1, MKI67, NDUFB9, F8, IHH, SCNN1A, MUC13, ARHGEF38, PLCL2, SLFN12L, NPR1, FOXC2, CAVIN2, SNN, PID1, HOXB3, ATOH8, FOXD1, NOXA1, GPRC5D, SETBP1, COL7A1, PKMYT1, EVPL, C16orf46, CLEC3B, POMC, SPACA4, PPP1R16A, CEACAM6, UBE2S, ZG16B, PRR15, PLEK2, CST3, FAM81A, SLC9A2, MMP11, TMPRSS4, MUC4, RHBDL2, ANKRD33B, HOXC11, CNST, RAPGEFL1, PRSS22, GTF2A2, HOXC9, IQCN, CD300LG, VIPR2, RNF183, PLCXD3, OMP, USP54, WNT7B, IRX5, USP2, MNMIP1, TFAP2A, OLFM1, SMIM12, MAN2A2, SYNM, SLC25A45, ANK2, SHOX2, CLDN14
Column: 41467_2023_41861_MOESM5_ESM.xlsx-Supplementary_Data_3-Unnamed_1
Caption: Among the 17,996 m6A sites, 195 were hypermethylated while 9**3**  Supplementary Data 3

Genes (7): RBM15B, METTL14, RBM15, FTO, METTL3, ALKBH5, WTAP
Column: 41467_2023_41861_MOESM8_ESM.xlsx-Sup_Fig_5-Unnamed_1
Caption: Source Data

Genes (175): MSX2, CTSE, LIFR, MUCL3, SPDEF, SFN, PRR15, SMIM12, FOXA1, PAGR1, LRFN1, WNT7B, CD300LG, MUC4, HOXB6, GPRC5D, PITX1, DST, FAM81A, OMP, ADCY5, CAVIN2, ADGRF1, KRT7, B4GALNT3, SPACA4, LAMB3, CYP2S1, SFRP1, CDH11, LIPH, CCL14, FMN1, ONECUT3, PRSS22, CAPN5, RFLNA, EPS8L2, MLPH, RUNX2, HS3ST1, VIPR2, SHH, COX6B2, COL7A1, IQANK1, NKAIN4, AMIGO1, TFAP2A, MUC5B, SHOX2, BATF2, LRRC66, PLIN4, PID1, CFAP44, SELP, CELSR1, STYK1, CLEC3B, SYNM, MYEOV, FOXD1, DAZAP2, EVPL, PIGX, HOXB3, CST3, GJB2, IQCN, SCNN1A, ATP10B, CLDN14, HOXC11, OLFM1, GRIN2D, IHH, SCN4A, HRH2, SETBP1, TNS4, CENPF, FAM110D, SAPCD2, ZG16B, ERN2, SPIRE2, MNMIP1, TRIM29, GJB4, LMO7, PTK6, DUOX2, ANKRD33B, FUT2, IGSF10, MUC13, SLC9A2, USP2, LYVE1, B3GNT3, TMPRSS4, ZBTB16, HOXC9, PLEK2, ARHGEF16, ANK2, GALNT5, SOX11, FERMT1, SACK1E, MUC5AC, KDSR, USP54, PPP1R1A, NOXA1, ATOH8, ADIPOQ, CBLC, NFE2L3, PPL, ANGPTL1, FLI1, NPR1, CDHR5, FGFBP1, PSCA, SALL4, BAIAP2L1, ARHGEF38, NHS, KCNA5, RNF39, FOXL1, PPP1R16A, CBFA2T3, MMP11, CEACAM6, SEMA6A, CDH3, KCNE3, SIM2, CRYBG2, HMGA2, LAMC2, MUC16, EPS8L1, PADI1, S100P, BCAS1, FOXC2, PKD1, BCAN, NTSR1, EDNRB, NCALD, MYCT1, AQP5, GALNT8, AFAP1, F8, C16orf46, RNF183, RHBDL2, UBE2S, MKI67, IRX5, ITIH5, MUC1, CHURC1-FNTB, GTF2A2, LEMD1, RAPGEFL1, PLCXD3, ESM1
Column: 41467_2023_41861_MOESM6_ESM.xlsx-Supplementary_Data_4-Supplementary_Data_4_Differentially_expressed_aberrent_m6As_between_S2_and_S1_PDAC_tissues
Caption: of m6As on their host RNA levels in PDAC and found that 205 m6As (1**4**)  Supplementary Data 4

Genes (174): NTSR1, MUC16, ADIPOQ, PLIN4, CHURC1-FNTB, ERN2, MYEOV, MLPH, RHBDL2, MMP11, SPACA4, BATF2, FOXA1, MKI67, CST3, LAMC2, FLI1, BAIAP2L1, SPIRE2, MUC4, GALNT8, EVPL, ADCY5, CYP2S1, LIFR, CCL14, KCNA5, CRYBG2, SLC9A2, PLEK2, NOXA1, EDNRB, KDSR, ONECUT3, EPS8L1, SYNM, DUOX2, HOXB3, FOXD1, RNF39, OMP, CDH11, ADGRF1, MUCL3, LRRC66, NPR1, F8, FGFBP1, NCALD, PAGR1, PSCA, DST, MUC1, ESM1, COX6B2, TMPRSS4, AQP5, B4GALNT3, PRR15, BCAS1, SIM2, HOXB6, ZG16B, ANK2, VIPR2, NFE2L3, S100P, ANKRD33B, BCAN, SAPCD2, CDH3, FOXC2, SPDEF, GALNT5, SCN4A, TRIM29, DAZAP2, LIPH, ATOH8, SHH, PADI1, STYK1, CBFA2T3, SCNN1A, SMIM12, SEMA6A, ANGPTL1, EPS8L2, ITIH5, HOXC9, CELSR1, SALL4, IQANK1, CTSE, ARHGEF16, IGSF10, CD300LG, GPRC5D, MUC13, CDHR5, PID1, TNS4, LAMB3, LMO7, MYCT1, MUC5B, AMIGO1, FAM110D, ATP10B, HOXC11, ZBTB16, GJB4, MUC5AC, FUT2, PKD1, PPL, FAM81A, OLFM1, AFAP1, KCNE3, C16orf46, CFAP44, SELP, ARHGEF38, COL7A1, MNMIP1, WNT7B, NHS, GJB2, PIGX, CENPF, FMN1, PPP1R16A, HMGA2, CAPN5, IRX5, SHOX2, PITX1, IQCN, USP54, SFRP1, PPP1R1A, CAVIN2, CEACAM6, RAPGEFL1, LRFN1, FOXL1, FERMT1, HS3ST1, TFAP2A, LYVE1, NKAIN4, SOX11, KRT7, PLCXD3, IHH, PTK6, LEMD1, HRH2, PRSS22, RUNX2, RNF183, GTF2A2, MSX2, UBE2S, CLEC3B, SACK1E, CBLC, B3GNT3, SFN, USP2, CLDN14, SETBP1, GRIN2D
Column: 41467_2023_41861_MOESM6_ESM.xlsx-Supplementary_Data_4-Unnamed_1
Caption: of m6As on their host RNA levels in PDAC and found that 205 m6As (1**4**)  Supplementary Data 4

Paper: PMC10564946
